Paper: PMC11849313
Source: Rummagene, which extracts columns of genes from supplementary tables. Genes are given as human symbols even where the study used another organism, and not in the table's order.

Column: 12943_2025_Article_2243.nxml-Table_6-chemokines
Genes (40): CXCL10, CXCL6, CCL7, CCL17, CCL13, CCL16, CCL3, CCL24, CCL25, PF4, CCL22, XCL2, CXCL2, XCL1, CCL21, CCL28, CXCL12, CXCL3, CXCL1, CCL26, CCL5, CXCL8, CXCL5, CXCL13, CCL20, CCL1, PPBP, CCL11, CCL27, CXCL14, CCL19, CXCL9, CCL18, CCL2, CCL23, CXCL11, CXCL16, CCL14, CCL4, CCL8
